Paper: PMC8577922
Gene lists read by software from the paper's tables and supplementary files (Rummagene). Names were converted to human gene symbols, whatever the organism studied; row order is not kept.

Column: ECAM2021-4451779.nxml--Common_name
Caption: [26]. Then, we acquired 10 integrated targets of friedelin in the treatment of UC (**Table 1**)  The integrated targets between friedelin and UCARPTGS1SRD5A1CA2CCR2CNR1SHBGPGRCYP19A1CA4
Genes (10): AR, CA2, CA4, CCR2, CNR1, CYP19A1, PGR, PTGS1, SHBG, SRD5A1
